Gene lists read by software from the paper's tables and supplementary files (Rummagene). Names were converted to human gene symbols, whatever the organism studied; row order is not kept.

Genes (89): PRKCD, TGFB1I1, IRF5, GADD45A, CREG1, HRAS, COL1A1, MAPK14, MYC, PTEN, IGFBP5, CDKN2D, GSK3B, CDKN1C, RB1, CDKN1A, EGR1, NOX4, IGFBP7, SIRT1, TP53, SERPINB2, IFNG, ETS2, SERPINE1, TBX3, RBL2, SOD1, MAP2K3, PLAU, PIK3CA, CDK6, MDM2, VIM, ING1, ID1, ALDH1A3, PCNA, GAPDH, TERF2, CHEK1, ABL1, ACTB, CCND1, CCNB1, RPLP0, IRF7, CDKN2A, TERT, TBX2, CCNE1, CDC25C, CD44, NFKB1, CDKN2B, AKT1, HPRT1, TP53BP1, FN1, NBN, SOD2, CHEK2, SPARC, CDKN1B, B2M, TWIST1, CALR, CDK4, GLB1, CCNA2, THBS1, ATM, MAP2K6, IGFBP3, BMI1, E2F1, TGFB1, IGF1R, CITED2, IRF3, CDKN2C, CDK2, MAP2K1, RBL1, E2F3, ETS1, COL3A1, IGF1, MORC3
Column: ijms-20-01917.nxml--Symbol
Caption: that CDKN1A (p21) was elevated 2.3-fold upon the treatment with FA at 1 μg/mL (**Table 1**)  The qPCR array profiling of senescence-related genes in HCT-116 cells upon FA treatment (1 μg/mL). Red indicates changes greater than 2 foldsTest Sample/Control SampleABL1AKT1ALDH1A3ATMBMI1CALRCCNA2CCNB1CCND1CCNE1CD44CDC25CCDK2CDK4CDK6CDKN1ACDKN1BCDKN1CCDKN2ACDKN2BCDKN2CCDKN2DCHEK1CHEK2CITED2COL1A1COL3A1CREG1E2F1E2F3EGR1ETS1ETS2FN1GADD45AGLB1GSK3BHRASID1IFNGIGF1IGF1RIGFBP3IGFBP5IGFBP7ING1IRF3IRF5IRF7MAP2K1MAP2K3MAP2K6MAPK14MDM2MORC3MYCNBNNFKB1NOX4PCNAPIK3CAPLAUPRKCDPTENRB1RBL1RBL2SERPINB2SERPINE1SIRT1SOD1SOD2SPARCTBX2TBX3TERF2TERTTGFB1TGFB1I1THBS1TP53TP53BP1TWIST1VIMACTBB2MGAPDHHPRT1RPLP0

Paper: PMC6514797
